Paper: PMC3909255
Gene lists read by software from the paper's tables and supplementary files (Rummagene). Names were converted to human gene symbols, whatever the organism studied; row order is not kept.

Column: pone.0087797.pdf-1-Unnamed_3
Genes (11): EPO, PTEN, F2, PIK3CA, CDH1, FGFR3, RAD54L, VEGFA, SOD2, IL1RN, TP53
